Paper: PMC9839716 (part 2 of 2)
Gene lists read by software from the paper's tables and supplementary files (Rummagene). Names were converted to human gene symbols, whatever the organism studied; row order is not kept.

Column: 41419_2022_5534_MOESM6_ESM.xlsx-Sheet1-co-expression_genes_with_SF3B4_in_renal_cancer
Caption: To investigate how SF**3**  Supplementary table 3
Genes (953): AARSD1 ABCB7 ABCC10 ABCD1 ABCF3 ABHD14A ABHD16B ABRAXAS1 ACBD6 ACD ACTB ACTG1 ACTL10 ACTN4 ACTR1A ADISSP ADRM1 AFG1L AGAP3 AKAP19 AKT1S1 ALDH16A1 ALG3 ALKBH6 ALYREF AMIGO3 AMPD2 ANKRD13B ANKRD13D ANKRD54 ANKS3 AP1M1 AP2A1 AP2M1 APEX2 APOOL ARF1 ARF5 ARFGAP1 ARHGDIA ARHGEF1 ARHGEF11 ARHGEF2 ARID5A ARL5A ARL6 ARL8A ARMC5 ARMC7 ARPC1B ARRDC1 ASB6 ASCC2 ASF1B ASPSCR1 ASTN2 ATAD3A ATAD3B ATN1 ATP13A1 ATP5F1B ATP7A ATXN2L ATXN7L3 AUH AUP1 AURKB AVPR2 AXIN1 B3GALT6 B3GAT3 B3GNT7 B4GALT2 B4GALT3 BACC1 BANF1 BAX BBLN BCL2L12 BCL3 BICRA BID BIN3 BIRC5 BLOC1S3 BLTP3B BRAT1 BRMS1 BUD23 BYSL C11orf24 C18orf32 C19orf47 C19orf53 C1orf159 C1orf35 C1orf56 C2orf81 CABIN1 CACNB3 CACTIN CAPN10 CAPN15 CAPNS1 CAPZA2 CAPZB CARM1 CAVIN3 CBX4 CC2D1A CC2D1B CCDC102A CCDC110 CCDC12 CCDC124 CCDC137 CCDC86 CCDC92 CCM2 CCNC CCNDBP1 CCNF CCNG1 CCNG2 CCT3 CDC20 CDC25B CDC37 CDC42EP1 CDC45 CDCA3 CDK11B CDK2AP2 CDK9 CDR2L CDT1 CENPA CENPF CENPM CENPW CEP55 CFAP184 CFAP298 CFL1 CHERP CHMP1A CHMP2A CHPF2 CHTF18 CHTOP CIAO2A CLIP3 CLK2 CLN5 CLTB CMTM3 CMTM7 CNN2 CNOT12 CNOT3 CNP CNPY2 CNPY3 COASY COMMD10 COMMD4 COMMD5 COMT COPS4 COPS7B CORO1B CPEB4 CPNE3 CPSF3 CRBN CREBL2 CREBRF CRELD2 CROCC CRTC2 CSK CTBP1 CTDNEP1 CTDP1 CTNNBL1 CTU1 CTU2 CTXN1 CYBA DAPK3 DAXX DAZAP1 DBNDD2 DCAF15 DDA1 DDAH2 DDX39A DDX49 DDX56 DEDD DENND4B DGCR8 DGKQ DGKZ DGUOK DHX34 DHX37 DIS3L2 DLAT DLD DLGAP4 DNAJB11 DNAJC17 DOHH DPM2 DPM3 DRAP1 DRG2 DTX2 DTYMK DUS1L DUSP14 DYNLRB1 DYRK4 E2F4 E4F1 EDC4 EDF1 EEF2KMT EFHD2 EHMT2 EIF4G1 EIF5A EIF5AL1 EIF6 ELAC2 ELOF1 EMC6 EME1 EMP3 ENKD1 ENSA ENTREP3 EPOP EPS8 ESS2 ETFRF1 EXOSC1 F8A1 FAAP100 FAM110A FAM222B FAM234A FAM50A FAM89B FBF1 FBRS FBXL17 FBXL19 FBXL6 FBXO46 FBXO8 FGD1 FHL3 FIZ1 FKBP8 FLAD1 FLNA FLOT1 FLT3LG FLYWCH2 FNIP1 FOXK2 FOXP4 FSCN1 FXYD5 G6PC3 G6PD GARIN2 GCLC GDI1 GEMIN6 GFM2 GFUS GHITM GIPC1 GIT1 GMPPA GNL2 GNPTG GPR137 GPS1 GPS2 GRAMD1A GSK3A GTSE1 H1-10 H2AC20 H2AX HACD2 HAUS5 HAUS8 HBP1 HCFC1R1 HDAC10 HDGF HDGFL2 HGH1 HGS HIBADH HJURP HNRNPA0 HNRNPAB HRAS HROB HSD17B10 HSF1 HSPB1 HSPBP1 IDI2 IDUA IER5 IER5L IFITM3 IFRD2 IFT27 IGSF8 IKBKE IKBKG IL32 ILF2 ILK IMP4 IMPDH1 INAFM1 INO80E INPP5E INTS1 INTS3 IQGAP2 IQGAP3 IQSEC2 IRF2BP1 IRF3 ISYNA1 ITPA JMJD4 JMJD8 JPT1 JTB KAT8 KCTD13 KCTD17 KIAA1191 KIF18B KIF20A KIF2C KIFC1 KLF16 KLHDC9 KLHL24 KLHL8 KMT5A KPNA2 KPTN KRI1 KRT10 KRTCAP2 KXD1 L2HGDH LAGE3 LAMTOR2 LAMTOR3 LAT LEMD2 LETMD1 LGALS1 LGALS3BP LIAS LIMD2 LIMK1 LIN37 LMF2 LMNA LMNB2 LPCAT4 LRFN4 LRRC45 LRRC46 LRRC59 LRSAM1 LRWD1 LSM10 LSM12 LSM7 LTBR LYAR LYRM7 LZTR1 LZTS2 MAD1L1 MAF1 MAGED4 MAGOH MAN1A1 MAP1S MAP2K3 MAP3K10 MAP3K11 MAP4 MAP7D1 MAPK7 MAPKAPK2 MAST2 MAZ MBOAT7 MEA1 MED15 MED24 MED25 MED26 MEIS3 MEN1 MERTK METTL1 METTL25B MICALL2 MIER2 MIIP MLF2 MMGT1 MOGS MPC1 MPV17 MROH6 MRPL14 MRPL17 MRPL23 MRPL24 MRPL38 MRPL9 MRPS21 MRPS26 MRPS35 MRTFA MSC MSTO1 MSX1 MTA2 MTMR14 MTX1 MUTYH MVB12A MXD3 MYBBP1A MYBL2 MYG1 MYL9 MYO18A MYO9B MYPOP NAA10 NAB2 NACC1 NAGPA NARF NAT9 NCDN NCKAP5L NCLN NCS1 NCSTN NDC80 NDFIP1 NDOR1 NDUFAF3 NDUFB5 NECTIN2 NELFA NELFE NFKB2 NFKBIB NFKBIE NKIRAS2 NMD3 NME1 NME2 NME3 NMRAL1 NNT NOC4L NOL12 NOL6 NOP16 NOP2 NOP56 NOPCHAP1 NPLOC4 NR1H2 NR2C2AP NR2F6 NRM NRSN2 NSUN5 NT5C NT5DC1 NT5DC2 NUDC NUDT1 NUDT5 NUF2 NUMBL NUP62 NUTF2 NXT1 ODF2 OGFR OSER1 OXLD1 P2RY11 P3H3 P3H4 PA2G4 PABPN1 PAGR1 PAQR4 PAXX PCGF2 PCNX3 PDCD2L PDCD5 PDLIM7 PEDS1 PELP1 PEX2 PFDN2 PFDN6 PFN1 PGLS PGRMC2 PHETA1 PHF19 PHF23 PHKG2 PHLDA2 PHLDA3 PHLDB1 PHYH PI4KB PIF1 PIGC PIMREG PIP5K1A PKM PKMYT1 PKN1 PLA2G12A PLCB3 PLCXD1 PLEC PLEKHO1 PLK1 PLSCR3 PLXNA1 PML PMM2 PMPCB PNKP PNPLA6 POC1B POLD1 POLE POLR1C POLR2F POLR2I POP5 POP7 POT1 POU2F1 PPA2 PPAN PPIB PPIH PPM1G PPM1L PPOX PPP1R14B PPP1R18 PPP1R35 PPP1R9B PPP2R1A PPP2R3B PPP4C PPP6R1 PQBP1 PRAF2 PRCC PRKACA PRKD2 PRPF19 PRPF31 PRR14 PRR7 PRRC2C PRRX2 PSENEN PSMB10 PSMB3 PSMB4 PSMB6 PSMC3 PSMC3IP PSMC4 PSMC5 PSMD13 PSMD4 PSME2 PSMG3 PSRC1 PTBP1 PTMA PTMS PTOV1 PTRH2 PTTG1 PUF60 PUS1 PUSL1 PYCARD PYCR2 PYCR3 PYGO2 PYM1 QTGAL R3HDM4 RAB13 RAB4B RAB8A RABEP2 RAD23A RAD54L RALY RANBP3 RANGAP1 RANGRF RAVER1 RBM10 RBM42 RCC2 RECQL4 REEP4 RELB REXO1 RFNG RFXANK RHBDD3 RHBDF1 RHBDF2 RHEBL1 RHOG RIN1 RNASEH2A RNF126 RNF14 RNF141 RNF167 RNF215 RNF220 RNF25 RNF40 RNFT2 RNPEPL1 RNPS1 RPIA RPP21 RPP38 RPS6KA4 RPUSD1 RRAS RRP1 RRP12 RRP9 RRS1 RTL8A RTL8C RUMY2 RUMY4 RUSC1 RUVBL2 S100A10 S100A11 S100A16 S100A4 S100A6 SAFB SAMD1 SAP30BP SAPCD2 SARS2 SART1 SBNO2 SC5D SCAF1 SCAMP1 SCAMP3 SCAND1 SCNM1 SCO2 SCOC SCRIB SDF2L1 SDHAF4 SDHD SEC16A SEC24B SEC61B SELENOP SERF2 SETD1A SF3A2 SGSH SGTA SH2B2 SH2D2A SH3BGRL3 SH3BP5L SH3GL1 SHARPIN SHC1 SHFL SHISA5 SHKBP1 SIGMAR1 SIPA1 SIRT3 SIRT6 SIRT7 SIX5 SKP1 SLC10A3 SLC25A19 SLC25A22 SLC25A28 SLC25A4 SLC25A40 SLC25A5 SLC27A3 SLC2A4RG SLC30A9 SLC35H1 SLC38A10 SLC52A2 SLC61A1 SLC66A1 SLC68A1 SLC75A1 SLX1B SMARCA4 SMARCD1 SMG9 SMIM29 SMPD4 SNAPC2 SNF8 SNRNP35 SNRPA SNRPA1 SNRPB SNRPC SNRPD3 SNRPF SNU13 SNX13 SORBS3 SOX12 SPATA33 SPC25 SPHK1 SPINDOC SPSB2 SPTAN1 SRA1 SRC SRM SRRT SS18L2 SSBP4 SSNA1 STK32C STK36 STRADA STRN4 STX10 STX1A STX4 SUCLG2 SUGP1 SURF2 SUV39H1 SVIP SWSAP1 SYNGR2 TACC3 TAF10 TAF6 TAGLN2 TARBP2 TAX1BP3 TBC1D10B TBCB TBKBP1 TBL3 TCF3 TCOF1 TEAD3 TEAD4 TEDC1 TEDC2 TELO2 TESK1 TGIF1 THAP7 THAP8 THBS3 THOC6 THOP1 TIGD5 TIMM50 TK1 TKT TMC6 TMEM11 TMEM135 TMEM138 TMEM161B TMEM184C TMEM208 TMEM214 TMEM250 TMEM39B TMEM79 TMEM81 TMLHE TMSB10 TMUB1 TMX4 TNFRSF12A TNFRSF1A TNFSF12 TNIP2 TOMM40 TONSL TOR2A TOR3A TP53 TP53I13 TPD52L2 TPX2 TRABD TRAF2 TRAF4 TRAF7 TRAIP TRAPPC1 TRAPPC12 TRAPPC14 TRIM11 TRIM28 TRIM47 TRIR TRMT1 TRMT112 TRMT2A TRMT61A TROAP TSEN54 TSPO TUBA1C TUBB TUBB4B TUBB6 TUBG1 U2AF1 U2AF2 UBAP2L UBE2C UBE2J2 UBE2L3 UBE2O UBE2Q1 UBE2S UBE2T UBQLN4 UBTD1 UCK2 UFSP1 UNC13D UQCRC2 USB1 USF1 USP21 VAC14 VANGL2 VARS1 VASP VPS16 VPS45 VPS72 WDR53 WDR83 WIZ WRAP53 WRAP73 YDJC YJU2 YPEL3 YY1AP1 ZBTB12 ZC3H3 ZDHHC12 ZDHHC16 ZDHHC18 ZDHHC8 ZFPM1 ZGPAT ZMAT5 ZMYND19 ZNF205 ZNF213 ZNF277 ZNF335 ZNF341 ZNF385A ZNF408 ZNF414 ZNF428 ZNF444 ZNF446 ZNF468 ZNF513 ZNF574 ZNF575 ZNF579 ZNF580 ZNF598 ZNF626 ZNF668 ZNF707 ZNF787 ZNF844 ZNHIT2 ZSWIM4 ZYX
